Paper: PMC8799871
Source: Rummagene, which extracts columns of genes from supplementary tables. Genes are given as human symbols even where the study used another organism, and not in the table's order.

Column: main.nxml--Gene
Caption: > 0.4 and P < 0.001, especially DOK2, DOK4, and DOK6 (Fig. 6C and **Table 3**)  The relationship between DOK expression and drug sensitivityDOK2DOK6DOK4DOK3DOK1DOK7
Genes (6): DOK1, DOK2, DOK3, DOK4, DOK6, DOK7
